Gene lists read by software from the paper's tables and supplementary files (Rummagene). Names were converted to human gene symbols, whatever the organism studied; row order is not kept.

Genes (636): AARS2 ABCB10 ABCB7 ABCD3 ABCE1 ABCF1 ABCF2 ABCF3 ACAA2 ACACA ACAD9 ACADM ACAT1 ACBD3 ACO2 ACSL3 ACTB ACTN4 ADD1 AFDN AFG3L2 AGK AGPS AHNAK AHSA1 AIFM1 AKAP1 ALB ALDH18A1 ALDH1B1 ALDH2 ALDH6A1 ALDH7A1 ALDOA ALMS1 AMOT ANK3 ANXA11 ANXA2 ANXA6 AP2A2 AP2B1 AP2M1 AP3D1 API5 APMAP APOA1 ARAF ARCN1 ARF3 ARFGAP3 ASPSCR1 ATAD3A ATP13A1 ATP1A1 ATP1B3 ATP2A2 ATP2B1 ATP5F1A ATP5F1B ATP5F1C ATP5MF-PTCD1 ATP5PB ATP5PO ATP6V1A ATP6V1B2 ATP6V1H AURKA BASP1 BCS1L BIRC6 BRD4 BSG BYSL C1QBP CAD CALR CALU CAMK2D CAND1 CANX CAP1 CAPRIN1 CCDC191 CCDC22 CCDC47 CCT2 CCT3 CCT4 CCT5 CCT6A CCT7 CCT8 CDC37 CDC42EP1 CDK1 CDK2 CDK5RAP3 CDKN2AIP CEP192 CEP55 CHTF8 CKAP4 CKAP5 CKB CLASP2 CLINT1 CLPB CLPP CLPX CLTC COL18A1 COL1A1 COL1A2 COLGALT1 COPA COPB1 COPG1 COQ8A CORO1C COX4I1 COX5A COX5B CPD CPSF6 CPT2 CS CSE1L CTNNA1 CTNNB1 CTNND1 CTPS1 CYB5R3 CYC1 CYCS DARS1 DARS2 DBN1 DBT DCTN1 DCTN2 DDOST DDX1 DDX17 DDX18 DDX19A DDX21 DDX39A DDX3X DDX41 DDX5 DDX59 DDX6 DHX15 DHX30 DHX9 DLAT DLD DLST DMD DNAH17 DNAJA1 DNAJA2 DNAJA3 DNAJC10 DNAJC11 DNAJC7 DNM1L DOCK7 DPM1 DPYSL3 DSP DST DYNC1H1 ECH1 ECHS1 ECPAS EEF1A1 EEF1D EEF1G EEF2 EHD4 EIF2A EIF2AK2 EIF2S2 EIF2S3 EIF3A EIF3B EIF3CL EIF3D EIF3E EIF3L EIF4A1 EIF4A3 EIF4G1 EMC1 ENO1 EP400 EPB41L2 EPB41L3 EPRS1 ESRRA ESYT1 ESYT2 ETF1 ETFA ETFDH EXOC7 FAF2 FAM120A FAR1 FARSB FASN FASTKD4 FBL FEN1 FH FKBP10 FKBP4 FKBP8 FLG2 FLNA FLNB FMR1 FN1 FOXC1 FUBP1 FUS FXR1 G3BP1 G3BP2 GALNT2 GALNT7 GANAB GAPDH GART GATAD2A GATAD2B GCN1 GFM1 GLDC GLS GLUD1 GMPS GNL3 GOLGB1 GPD2 GPI GRSF1 GRWD1 GTPBP4 H1-4 H2AC18 H2BC14 H3C15 H4C1 HACD3 HACL2 HADH HADHA HADHB HAUS5 HBB HCCS HDLBP HK1 HLTF HNRNPA1 HNRNPA2B1 HNRNPH1 HNRNPK HNRNPL HNRNPM HNRNPU HRNR HSD17B10 HSD17B12 HSD17B4 HSP90AA1 HSP90AB1 HSP90B1 HSPA1B HSPA1L HSPA5 HSPA6 HSPA8 HSPA9 HSPD1 HSPE1 HSPG2 HUWE1 HYOU1 IARS1 IARS2 IDH3B IGF2BP1 IGF2BP2 IGF2BP3 IGLL5 IMMT IMPDH2 IPO5 IQGAP1 IQGAP2 IRF2BP1 IRF2BP2 IRGQ IRS4 JUP KARS1 KHDRBS1 KIAA2013 KIFBP KIFC1 KLC1 KLC2 KPNA1 KPNA2 KPNB1 KTN1 LAP3 LARP1 LARP4 LARS1 LARS2 LBR LCP1 LETM1 LIMA1 LMAN1 LMAN2 LMNA LMNB1 LMNB2 LONP1 LRP2 LRPPRC LRRC40 LRRC47 LRRC59 LUC7L2 LYN MACF1 MAP2K2 MAP2K7 MAP4 MARCKS MAST4 MATR3 MCCC2 MCM4 MCM5 MCM6 MCM7 MCMBP MDN1 ME2 METTL3 MIA3 MOGS MT-CO2 MTCH2 MTDH MTHFD1 MTHFD1L MTPAP MTX1 MTX2 MUC16 MUC19 MYBBP1A MYCBP2 MYH10 MYH9 MYO1C MYO6 NACA NAMPT NCLN NDC1 NDUFA10 NDUFA13 NDUFA9 NDUFS1 NDUFS2 NDUFS3 NDUFV1 NDUFV3 NEDD1 NEFL NEFM NELFA NELFB NIPSNAP2 NME1-NME2 NNT NOMO1 NONO NPEPPS NPM1 NSF NSUN2 NT5DC2 NUCB2 NUCLEOLIN NUMA1 NUP205 NUP210 NUP93 NXF1 OAT OGDH OPA1 P4HB PA2G4 PABPC1 PABPC4 PACSIN2 PAK1 PAK4 PAPSS2 PARP1 PC PCBP2 PCK2 PCNT PDCD6IP PDE12 PDHA1 PDHB PDHX PDIA3 PDIA4 PDIA6 PDLIM5 PDLIM7 PFKL PGAM5 PGM2 PGRMC1 PHB1 PHB2 PHGDH PICALM PITRM1 PKM PKP2 PLAA PLEC PLK1 PLS3 PMPCA PNPT1 POLDIP3 POLRMT POR PPM1F PPM1G PPP2R1A PPP2R5D PRC1 PRDX1 PRDX3 PRKAR2A PRKCSH PRKDC PRMT5 PRPF19 PSMD12 PSMD3 PSPC1 PTBP1 PTCD3 PTPN11 PYCR1 PYCR2 PYCR3 RAB11B RAB1B RAB2A RAB5C RAB6A RAB7A RACK1 RAD23B RAD50 RAN RANBP2 RANGAP1 RARS1 RAVER1 RBM14 RBM22 RBM39 RCN1 RCN2 RDX RECQL RHOA RPA1 RPL17 RPN1 RPN2 RPS24 RPS27A RRBP1 RTCB RTN4 RUVBL1 RUVBL2 SACM1L SAMHD1 SAMM50 SARS2 SASS6 SCFD1 SCRIB SDE2 SDF4 SDHA SEC23A SEC61A1 SEC63 SEPTIN11 SEPTIN9 SERBP1 SERPINH1 SF1 SFPQ SFXN1 SHMT2 SLC16A1 SLC1A5 SLC25A1 SLC25A11 SLC25A12 SLC25A13 SLC25A22 SLC25A3 SLC25A5 SLC25A6 SLC4A7 SLIT2 SMC1A SMC3 SMC4 SND1 SNW1 SNX1 SNX18 SNX2 SPEG SPTAN1 SPTBN1 SRP54 SRP68 SRP72 SRPRA SRRM2 SSBP1 STAU1 STAU2 STIP1 STK26 STOML2 STT3A STXBP2 STXBP3 SUPV3L1 SYAP1 SYNCRIP TARS2 TBC1D15 TCOF1 TCP1 TECR TFG TFRC TIMM44 TIMM50 TKT TM9SF3 TM9SF4 TMED10 TMED9 TMPO TNPO1 TNRC18 TOMM20 TOMM22 TOMM70 TP53 TRAP1 TRIM21 TRIM28 TRIM32 TRIOBP TRMT10C TTN TUBA1B TUBB TUBB2A TUBB4A TUBB4B TUBB6 TUFM TXLNA TXNDC5 UBA1 UBQLN2 UBR4 UBXN7 UGGT1 UMPS UQCRC1 UQCRC2 USP9X UTP20 UTRN VAPA VCP VDAC1 VDAC2 VIM WARS1 XPO1 XRCC5 XRCC6 YARS1 YBX1 YME1L1 YTHDF2 YTHDF3 YWHAE ZC3HAV1 ZNF326
Column: mmc2.xlsx-CROSS_INTERACTOME-NAME

Genes (53): ACOT13 AIFM1 AK2 ASS1 ATAD3A AUH CKMT1A CLPB COA7 COX15 CPOX CRAT CS CYCS DIABLO ECHS1 ENDOG GTPBP10 HAX1 HSPE1 IARS2 IBA57 IMMT METTL17 MPC2 MRPL46 MRPL48 MRPS11 MRRF MTHFD1L NDUFA12 NDUFA13 NDUFA8 NDUFA9 NDUFAF2 NDUFS1 NDUFS2 NDUFS3 NDUFS5 NDUFS8 NDUFV1 NDUFV2 NME4 PMPCB SAMM50 SLC25A12 SLC25A13 STOML2 TIMM13 TOMM70 TTC19 UNG UQCRQ
Column: mmc2.xlsx-CROSS_INTERACTOME-NAME_1

Genes (121): ACOT13 AIFM1 AK2 ARRDC1 ASS1 ATAD3A AUH CHTF8 CHTOP CKMT1A CLPB COA7 COX15 CPOX CRAT CS CYCS DCAF13 DDX6 DIABLO ECHS1 ENDOG FAU FKBP3 FLOT1 FLOT2 GOLGA2 GTPBP10 H1-2 H1-4 H2AC20 H2AC6 H2AZ2 HAX1 HSD17B4 HSPE1 IARS2 IBA57 IMMT ISG20L2 ITPR3 LGALS3BP LMNA LMNB1 LMNB2 LRRC47 LSR MACF1 MANF METTL17 MID1 MIX23 MOGS MPC2 MRPL46 MRPL48 MRPS11 MRRF MTHFD1L NDUFA12 NDUFA13 NDUFA8 NDUFA9 NDUFAF2 NDUFS1 NDUFS2 NDUFS3 NDUFS5 NDUFS8 NDUFV1 NDUFV2 NHERF2 NME4 NOMO3 NOP14 NOP16 NSUN5 OARD1 OCIAD1 PACSIN3 PDCD11 PDIA5 PHB1 PITHD1 PLCB3 PMPCB POGLUT1 POLDIP3 PRKDC PUM3 RBM14 RNMT RPL13 RPL17 RPL21 RPL32 RPL35 RPL36 RPL36AL RPL37A RPL38 RPS16 RPS19BP1 RPS26 RRP1 RRP12 SAMM50 SETD3 SLC25A12 SLC25A13 SNU13 STOML2 SURF6 TIMM13 TMED10 TOMM70 TTC19 UNG UQCRQ UTP11 WDR46
Column: mmc4.xlsx-Hit_list-Unnamed_1

Paper: PMC13813517
